Source: Rummagene, which extracts columns of genes from supplementary tables. Genes are given as human symbols even where the study used another organism, and not in the table's order.

Genes (9): RNF43, ACVR2A, KRAS, PIK3CA, NRAS, CTNNB1, TP53, APC, BRAF
Column: 41598_2025_Article_24719.nxml-Table_1-Gene; 41598_2025_24719_MOESM3_ESM.xlsx-Supplementary_Table_9-Supplementary_Table_9_Comparison_of_Panel_Mutation_Frequencies_in_TCGA_Aggregate_Calls_vs_Mutect2_and_DCFI_Mutect

Genes (8): ACVR2A, CTNNB1, RNF43, BRAF, TP53, KRAS, PIK3CA, NRAS
Column: 41598_2025_24719_MOESM1_ESM.pdf-0-APC

Genes (918): MYH7, MYO9B, PTPRT, TTI1, PCDHB5, TAF4, DPP10, GAK, FES, ZDBF2, ENOX1, SLC44A5, TRPA1, DNM2, ADCY8, SNED1, RCN3, PCDHA11, BSN, IRS1, NFASC, USH2A, EDARADD, CFAP65, POLR1A, FZD1, VCAN, WRN, NOTCH1, SGSM2, HGFAC, UNC13A, NBPF10, WWC3, AFF2, KCNQ2, UGGT2, PFKP, ANK1, BAIAP2, JAKMIP2, PTPRK, COL11A1, NEB, SVIL, PLCL1, RASGRF2, HECW1, PIK3R1, ATP4A, SSTR2, NOD2, PCDH10, HTR2C, KIF26B, BOC, PNPLA7, CPNE4, CCDC88B, DNAH8, PLCB3, PTPRZ1, ANKRD11, ATN1, NOTCH4, KCNQ5, DOCK10, MAN2B1, PTPN21, LRRK1, SLX4, TP53, RIPOR1, PCDHGB4, NTSR1, SHC1, ASPM, ERC2, SPATA31E1, SHPRH, CHD6, ACE, RELN, SIGLEC1, OAS3, KIFC3, NPAP1, CRB1, TASOR2, ZNF687, CADPS, MYH11, SCAF4, PCDHB8, DNAH3, ITGAL, RABGAP1, ZNF804A, A2M, IMPG2, ATXN2L, BEND2, KCNS2, CASS4, COL14A1, GGCX, ITPR1, LARS1, EVPL, MACF1, KDM2B, TRPM1, PLK3, CDH23, BCAS3, MYBL2, ZFPM2, MYOM3, POLR2A, PPFIA4, SYCP2, BRSK1, CHD1, KIAA0753, FAM135B, FAM120B, FAM171B, RIMBP2, DSP, NF1, SEMA3F, SRRM2, RYR3, L1CAM, POM121L12, MYH7B, COL6A3, RBM12, ZNF578, HIVEP1, KDM5A, MKI67, MYT1, ZNF205, RNF17, ZNF714, ADAMTS16, PCDHB15, MLLT6, SEC24C, AHNAK, VPS13B, CYLD, OSBPL6, AMER1, APOB, TTN, ALK, HRNR, CACNA1S, EPHB4, RGPD3, ITPR3, ELMO1, ATP10A, MAP1B, KCND3, BRAF, ZNF721, PTPRU, PCDHA3, PLXNA1, DNAH2, KMT2D, NBEA, AHRR, ADGRV1, KRT83, PCLO, SCN1A, ROCK1, DYNC1H1, LTBP2, ACACA, AMPD3, IWS1, PRKD2, GLI3, ZC3H12A, SPATA31D1, THRAP3, ZNF493, ARFGEF2, CHD4, ZNF804B, AHDC1, SPEN, HERC1, TENM2, UPF3B, RYR1, ZNF845, DHX37, TAF1L, DCHS1, PCDHGA2, FLNC, SPTBN1, GLB1L2, CAD, TBC1D1, CREBBP, POLR1B, CRTC1, ZNF107, TXNDC11, CLTC, AKAP17A, ZNF318, CEP192, TNXB, ERICH3, PCDHGB7, UNC13C, KMT2C, APC, PCDHB7, ZFC3H1, PTEN, ADAMTS1, RGS12, ZNF117, ATP1A3, KANSL1, PKD1, CLEC16A, DHX34, SI, ATG2A, ZNF835, GABBR1, MYH10, PTPN13, IGSF1, EP400, GRM5, ANO3, PCDH15, CDH9, CDKL5, ESR1, KIF2B, SH3PXD2A, CHEK2, MMP16, MYH15, SPTAN1, PACS1, ANK2, USP21, TRRAP, SYMPK, CDC42BPG, DLGAP1, ATR, ATRN, PTPRS, NLRP7, CTNND2, TNC, ATP9B, NUP210, GPR149, BAZ1B, GTF3C1, FAT3, PLEC, DDX47, AKAP9, ABCC2, CPAMD8, ZNF608, SNX21, PCDHGB3, LRRTM1, OR5P2, HDLBP, FER1L6, ITSN1, RASSF9, AKAP12, ADAMTS2, ATP11B, TENM3, PBRM1, MYO5A, COL11A2, MYO15A, ARID2, SON, ITGB4, SYNM, SIPA1L3, DYNC2H1, ADAMTS14, KCNH5, PAPPA2, PCDHA4, IGSF9, FZD7, BBS9, SACS, NRAS, MAP1A, RANBP2, CELSR2, PLCE1, PDZD2, ARSI, VPS13A, SRRM1, LRP5, WDR90, ACTN1, CUBN, PIKFYVE, GRID1, DDX50, ADAMTSL3, PRKD1, FAM47B, LRRK2, SLC32A1, PCBP1, SPAG17, COL4A1, THSD7A, PCNT, KIAA1549L, PARD3, USP34, C8orf34, NINL, PIK3CG, ACVR2A, IGFN1, PRDM9, TRPM3, DOCK7, ASTN2, FRYL, GRAMD4, SLC6A2, PEG3, SEC16A, PALD1, LRP2, PREX1, MTF1, P3H1, ROBO2, ADGRD1, SLC26A9, AOC2, KALRN, MUC6, DENND2B, CAND2, XAB2, LRP1B, BLTP2, DAGLA, SLITRK1, FRMD4A, TBC1D2B, CACNA1G, SSTR4, MECP2, IGSF10, ANKRD27, CILP2, PITPNM1, SPTBN2, ERBB2, STAB2, MCM4, SOS1, NRXN2, PCDHB6, ZBTB45, BIRC6, CDH4, XIRP2, WNK2, RIPK2, PER1, ZMYM6, PCDHA2, CD163, SRMS, TNS1, HECW2, HUWE1, DEPDC5, STAG3, PLXNB3, ZFP64, SYNE2, CIT, PCDH9, FLG2, QSER1, ARHGAP45, CNTN4, LUC7L, DNAH10, KDM3B, SLIT1, DST, GRIK1, ANK3, FLNA, PTPRN, WEE1, DCLK1, DCHS2, TUBB1, PLXNB1, VPS18, ZNF462, ZNF429, SLC39A10, MUC2, CIC, GPATCH8, GK2, BRCA2, TEX15, PKD1L1, WDR72, ADGRL2, SPEG, SCN11A, CDH10, FARP1, KRAS, MUC17, ANKRD17, IGSF8, ZNF43, ATP11A, KDM4B, PRRC2A, OTOF, RABEP1, GUCY2F, CSMD2, GALNT17, UNC79, DGKG, FRY, KCNB2, DMD, TLL1, SNRNP200, SCN10A, RBFOX1, ZNF831, BEND5, SLC4A3, PPL, PIK3CA, TIAM1, HCFC1, EFHC1, COL4A4, PLCG2, CSMD3, SMAD2, SMG1, PLXNC1, LRRIQ1, PDHA2, ZGPAT, CSPP1, COL12A1, LAMA4, COL27A1, HEATR5B, HELZ, ZFHX4, PCDH7, TNFRSF19, SAMD9L, SNTG1, PCDHA1, LAMA2, FBN2, ABCA4, PREX2, FAT2, MYH6, DCAF12L1, DIP2C, ABCC6, CGN, PRDM10, GDF5, CACNA1D, GCN1, KIF17, MYO18B, MYH8, ABCC10, CUL9, ZNF777, MTOR, MT-ND5, PKDREJ, LCT, MAGEC2, TNRC6C, ABCA7, FBXW7, CARD11, CLSTN2, TCF7L2, SLITRK5, MCM2, NSD3, PCDHA5, SVEP1, DISP3, TTBK1, ABCA2, ZIC1, TLN2, ATP2C2, PKHD1, ADGRA3, DLC1, ABCC8, ABCC1, ADARB1, DIDO1, EPB41L4A, HYDIN, REV3L, AGAP6, PCDHGA5, CACNA1B, SLC45A4, ZNF512B, ITGAV, GRID2, ZNF616, UTRN, PRKAA2, AMOT, FCGBP, ZAP70, ABCC9, ADAR, VWA8, NALCN, ERBB4, KIF1A, COL6A2, FRAS1, DICER1, THEMIS, TEP1, MUSK, TOGARAM1, AHNAK2, HFM1, ALMS1, ABCA12, PTPRD, STAC, ASTN1, ZFHX3, POP1, MED1, RERE, GATA3, LAMA3, FLT4, ABCA13, ASH1L, NRCAM, EPHB1, SORCS1, CTTNBP2, DOCK3, ADAMTS18, ARHGEF18, BMPER, CDH11, KANSL1L, EIF3A, PCDH20, CTNNB1, CCDC40, ZNF423, LIMK1, SLC1A6, ZMYM2, JHY, MAGI2, HECTD4, GFPT1, TULP4, DNAH11, SF1, CCDC141, USP2, SDK2, PLCL2, EGR2, MYO16, SALL3, PPP2R5D, FCHO1, ADGRB3, NAA25, DIAPH2, SPATA31H1, PCDHA10, FREM2, LLGL2, AXDND1, A2ML1, ZNF92, MTCL3, SRCAP, PLXNB2, LRG1, MAPK8IP3, TMEM132D, UTP20, ATM, NRXN1, UGGT1, NNT, JCAD, DMBT1, MYO9A, HMCN1, DNAH7, ZNF335, PCDHA12, GGNBP2, SYNGAP1, ATRX, SLC9C2, SCN3A, RYR2, MUC16, RHOT1, EVC2, SETX, MYH14, PCDH19, MAP3K4, COL4A6, NEXMIF, FLNB, SMAD4, PCDHA7, CNGB3, IFT172, SORL1, MCF2L, TRPM6, HPS3, ADCY9, AFF3, INTS5, FBN1, NBPF3, COBLL1, MAPKBP1, PLXNA4, SYTL2, PARD3B, ATP2B2, USP9X, MDN1, PDE4DIP, TTC14, MYOM2, DCAF12L2, JARID2, GNAS, SPTB, MYCBP2, KDR, URB2, NUMA1, CYFIP1, PRDM16, ADAMTS12, KRIT1, GABRA5, MED12L, ZNFX1, ATP2B4, RNF43, TENM1, TSC2, PCDHA9, COL5A1, ACACB, ZNF626, RASEF, NCKAP5, RBBP6, FLG, CELSR1, THBS4, TRPS1, UBR4, RXFP3, ARID1A, LATS1, CARS2, ZNF217, LPA, SDK1, MAGEC1, UBR5, CAMTA1, DOCK2, UBAP2, LRRN1, KIF20B, TGIF1, SCN5A, TRIP12, ALPK3, DUOX1, KANK2, ALDH16A1, WSCD2, CAMSAP3, NBAS, PRDM15, DNAH1, ITIH5, TRPM8, PCDHA8, TECTA, FMN2, PXDN, ZFP36L2, STAG2, S1PR4, INO80, VWF, C3, FBN3, NAV2, ROBO1, CTCF, CDH18, INSR, CDH12, PPP1R10, RESF1, BLTP1, GPRASP1, MAGEC3, RASA3, FAT4, TTC7B, CNOT1, IREB2, SOX3, MAST2, KIF16B, SIPA1L2, CLIP2, HIVEP2, CELSR3, FCSK, ADAMTS17, RNF213, BRWD1, SYNE1, COL1A1, WDFY3, ZNF800, NOS1, BOD1L1, ZNF208, MARF1, TEK, PLXNA3, DACT1, AHR, BCORL1, HIVEP3, HSPA12A, CACNA1H, CSTF1, HNF4A, TPX2, KDM2A, LRP1, GLI2, AJAP1, COL4A2, LAMB2, MYO3A, PHKA2, ZNF91, TBC1D8B, FAM47C, TRERF1, NPC1L1, SPTA1, TAOK2, IPO8, RHOT2, CTNNA2, SYNPO2, FAT1, CDH8, SCN2A, ARID1B, UNC5D, LRRC7, EDNRB, CAVIN1, EPPK1, BMP3, GRIK2, LAMA1, GRM1, PCDH17, NTRK3, LYST, NSD2, ZNF536, TSHZ3, ITSN2, PRP4K, ZDHHC5, AXIN2, RBM6, EGFR, LRRC4B, DSCAM, SMARCA4, MYH3, CFAP47, OBSCN, ELF3, MC5R, ADAMTS20, NYAP2, POLA2, PDGFRA, TRPC5, SETD1A, ZNF341, DLGAP2, SF3B3, ADAMTS3, ZMYND8, MARCO, HERC2, HSPG2, GBF1, CCDC13, DMXL2, DNAH5, GUCY2C, TMEM132E, SMG6, MXRA5, NUP210L, TG, ACSM2A, MYO18A, ABCA8, SHANK1, ANKRD30A, CTNND1, MUC5B, CSMD1, SAMHD1, LAMA5, ZC3H13, CHL1, ARHGAP33, ZSCAN10, DNAH9, PLIN4, RP1L1, SPTLC3, FAM110B, ATP8B2, CLCN1, TRANK1, NUDCD1, MEGF8, MYOF, RBM12B, FANCA, DNAH17, CBFA2T2, PCDHGA8, UNC13B, LRBA, APBA2, SOX9
Column: 41598_2025_24719_MOESM2_ESM.xlsx-Stage_I_vs_Stage_II-Stage_I_vs_Stage_II

Genes (885): DHX34, CCDC13, PCDHA5, RIMS1, PARD3, UTP6, SUGP2, ZFP36L2, ZNF341, CLEC16A, DSP, PLEC, SYNE2, NRAS, DLC1, HMCN1, COL4A6, POLQ, HYDIN, ZNF721, TRIP12, CFAP65, NYAP2, SHC1, AJAP1, ZAP70, PLXNA1, NAV3, LYST, ZNF117, ELAVL3, THBS2, TIAM1, UNC79, PRKAA2, PTPN13, SACS, TP53BP1, MACF1, PER1, PLCG2, TEX15, SPTLC3, PKHD1, MCF2L, NNT, HECTD4, MAPK8IP3, DPP10, NCAPD3, SORCS1, SCN11A, CSMD2, LRP2, PPL, LPIN3, SCN2A, PKDREJ, ZC3H4, CHD1, PCDH15, RHOT1, SPATA31G1, ACAD10, NUMA1, SERPING1, PLXNA3, HECW2, TARBP1, TNS1, TUBB1, ALPK3, ZC3H13, TRPA1, SCN10A, GTF3C1, FANCA, KIF17, GRM8, TRPC5, ZNF800, PCDHB1, FLG, BRSK1, ZSWIM5, MUSK, PDE1C, ABCA7, POMGNT2, KIAA1549L, MDC1, TTBK1, MYH7, PLIN4, AMPD3, MYO16, ZNF835, GRB10, KDM2B, SLC12A3, SOX30, CBX4, NETO1, ELFN2, CALCR, ATP11B, CACNA1E, XIRP2, RADX, ZFPM2, CHD4, NBEA, LAMA3, ZGPAT, TPO, INSR, MAGEC2, HIVEP2, PCDHA12, AFDN, URB2, ANK3, MYH7B, ZNF217, PCDH9, PCDHA6, BBS9, BSN, KCNQ4, VPS18, COL1A1, BRAF, BRWD1, PIK3R1, CNOT1, PLK1, LRG1, PRKCQ, DNM2, CNTN1, DOCK11, RANBP2, CARD11, PCBP1, LRP1, ATP4A, NPHS1, CNGB3, RASGRF2, ATP8B2, MXRA5, CDH18, COL6A3, KIAA0753, PCDHAC1, SLC9A8, PACS1, RESF1, CARS2, SPEG, ABCC10, PRKD2, TIAM2, NIPBL, TAF4, SRCAP, MC5R, HECW1, PDHA2, AEBP1, ASTN2, ADAMTS1, ADCY8, DNAH11, SLITRK4, SPTAN1, LTN1, FLG2, ARHGEF11, ZIC1, COL12A1, TEP1, JCAD, USP34, BCORL1, CIT, BMPER, COL16A1, TECTA, LRP5, WDR72, LTF, IMPG2, CDH11, RHOT2, CTNND2, PDE4DIP, DNMT3A, PCDHGB7, SLIT1, SSTR2, OR5P2, DCHS2, PEG3, ZNF347, SIPA1L3, MAGEC3, UBR4, PIK3CA, ZNF646, RP1, LATS2, ADARB1, EPHB4, RASSF9, PLCB3, IGSF8, GUCY2F, SHPRH, IREB2, SRRM2, PLCB4, RELN, RRP12, SEC16A, SHANK1, MYH14, RNF213, ITPR1, CFB, AKAP3, CHD8, MUC16, SLITRK1, ASPM, LMTK2, COL2A1, ZNF335, ERBB2, CELSR3, NISCH, ABCA8, FAT3, TSPOAP1, TRPM1, ITGBL1, IGSF10, DYNC2H1, SOS1, ZNF845, SALL1, CACHD1, GALNT17, PLXNB1, NHS, FER1L6, COL4A1, ANKRD17, DOCK3, COL6A1, JARID2, DSCAML1, EPHB1, PCDHA8, AHDC1, ADAMTS20, KCNQ5, VWA8, TASOR2, FAM234A, INTS5, SPG7, ZNF462, FLNC, VCAN, DMD, KAT6A, ALK, DNAH7, WDFY3, CDH12, EMSY, PCDH17, PCDHB5, SUPT6H, FANCM, FLNB, PTPRK, SLC4A3, DDX47, NFATC2, PDZD2, ITPR3, NFATC1, SYDE1, BMS1, SMG1, RIPK2, MMP16, ZNF804A, SLIT3, RHBDF1, SPTBN1, MYH3, MUC17, STAB2, BCL9L, SRMS, ADAMTSL3, SYNM, ARID2, TRIM28, ZNF831, TBX5, SNRNP200, GRID2, TRPS1, ABCA4, DNAH3, MYBL2, AGRN, NBPF3, UNC5D, TMPRSS9, COL27A1, KRT83, MROH7, RIPOR3, SPEN, PCDHGB3, GGNBP2, ZNF709, TRPM6, ABCA13, ZNFX1, NUP210L, HELZ2, IGSF1, PCDH10, GCN1, CLTC, UTRN, DDX50, SLC39A10, RBM12B, ITSN1, DNAH8, LTBP2, TTC3, PCDHB3, KIF21B, PCDH18, EGR2, PHRF1, SYTL2, PKD1, TANC2, MAP3K12, RYR2, SCN1A, PCNX2, ABCA3, PCDHB8, FBN1, FREM2, RYR1, ECE2, RBFOX1, COL11A1, AKAP9, POC1A, HCN1, TENM2, SHANK2, FRY, PCDHA3, THSD7A, ZBTB45, TRPM8, UGT2B10, RABEP1, KIF1A, RNF17, PIK3CG, MGAT3, TMEM132D, DCLK1, APC, MTM1, CD5, CD163, TNFRSF19, THEMIS, DLGAP1, JAKMIP1, LIMK1, KLHL6, AFF2, KDM2A, COL4A5, LRP1B, EVC2, EPHA8, ZNF616, ABCC8, LAMB2, MYT1, AKAP17A, KCNH5, MYO15A, BICC1, GRIK1, PARP1, ACTN1, TTN, WASF3, NEB, GPR149, ADAMTS3, DIS3L, PCDHA13, SPTBN2, LRRN1, ELMO1, VPS13B, HIVEP3, PCDHA7, EGFR, CUX1, ITSN2, ASXL1, GLDC, GLB1L2, TPX2, FCGBP, CDKL5, PCDHB6, FBN3, DYNC1H1, HK3, FRYL, PCDHGB4, CILP2, CBFA2T2, ACSM2A, SF1, ZBED1, ADCY9, CHRM1, TOGARAM1, SLC45A4, RPTOR, GPATCH8, FLT1, NAA25, ZNF493, SLC26A9, LAMB1, MLLT6, SCN9A, MYO18A, PCDHGA6, TTI1, DGKB, CCDC40, DVL3, CREBBP, GPR139, ING1, RICTOR, ARID1A, FAT2, ADAMTS17, PREX2, FAT1, MAP2K7, HGF, PPP1R10, ATP2B2, FMN2, MICAL1, NCOR2, BIRC6, FAM47B, DST, NLRP7, LPA, TULP4, NRAP, DNAH2, LRRC7, SLC6A2, ANKRD11, MYH11, WDR35, HSPG2, PTCHD3, BCL9, OTOF, P3H1, ASH1L, CNTN4, PCDHA4, CRB1, DHX35, CHL1, DEPDC5, ZNF429, SPTBN4, ZNF512B, PCDHA2, SP100, AMER1, ARFGEF2, FILIP1, MYO18B, CSPP1, INO80, DENND5A, SLC12A9, CUBN, OCRL, RAI1, LAMA5, DNAH9, UNC13C, SYNE1, MAGI2, STAG3, PAPPA2, TM9SF4, RIMBP2, ATM, USP2, TRRAP, DLGAP3, ARHGAP45, KMT2A, PAN3, SPATA20, IRS4, COL4A2, ITGB4, CTNND1, KIF26B, PCNT, ZNF107, NAV2, IRF2BP1, PCDHA1, DIP2C, FNDC1, UBE4B, KRT24, SIN3A, CTNNB1, EVPL, SMAD4, NEURL4, PKD1L1, EPPK1, CACNA1G, MUC5B, UTP20, ROBO1, ZSWIM4, WEE1, TMEM132E, KRAS, MT-ND4, GNAS, POLE, ACACB, CPAMD8, CDH4, ADCY7, ATRX, BOC, TP53, SORL1, HRC, ARHGEF18, ZFP64, FAM110B, PCDH20, HERC1, SLCO6A1, ATG2A, NIBAN2, ADAM29, CDH22, MTCL3, ZMYM6, SNX21, SYNPO2, OGDH, SYNPO2L, PTPRU, OGT, GRM5, SEC24C, GBF1, UBAP2, ANK2, MEGF8, DNAH1, SETD1A, PLEKHG4B, TNRC6C, WWP2, EFCAB6, ADGRG4, GIGYF1, TNR, PCLO, KALRN, HDLBP, SLITRK2, ACACA, GBP3, AHNAK, CDH10, DNAH17, NOD2, VPS13A, ARHGEF10, KCNH3, DUOX1, EBF3, DCAF12L2, FCHO1, MPP2, RNF6, FLRT2, CAVIN1, JHY, ITIH5, PRKDC, PRAG1, CTNNA2, DSCAM, PTPRS, GRIK2, NUDCD1, FLT4, PRDM15, ZNF680, MED1, ADAMTS12, FNDC11, MYO9A, TCF7L2, AHNAK2, PCDH8, SCN5A, FRAS1, SOX9, COL5A1, FZD7, SMG6, NBAS, ATRN, NBPF10, EDARADD, PAPPA, ATP2B4, ADGRD1, NUP214, UBR5, ACVR2A, SLITRK5, IRS1, UPF3B, NCKAP5, CELSR1, NALCN, THRAP3, USH1G, RIPOR1, RIMS2, CMYA5, PTEN, FOXK1, CPNE4, HIP1, TLR9, FBXW7, DENND2B, DCHS1, UNC5C, CADPS, AHRR, KSR2, PCDHB7, ADAMTS16, RALGDS, HPS3, KRIT1, TAF1L, ZNF714, DMBT1, PTPRF, ZNF626, CSMD1, DOCK10, ADAMTS18, FN1, KMT2D, KCNQ2, NSD3, MAGEC1, MKI67, ATP1A3, LRRC4B, AOC2, A2ML1, RASA3, ZNF208, DICER1, ITGAD, ADGRL2, CSMD3, RASGRF1, PRDM10, PCDH19, CGN, GABRA5, PTPRN, SSH1, DMXL2, XAB2, VANGL2, FNDC3A, ABCC2, ZDHHC5, ADAMTS10, ANKRD27, ABCA12, HRNR, ANKHD1, TLL1, GUCY1A2, LATS1, ZMYND8, TAOK2, NRXN1, RP1L1, RYR3, LIFR, SYCP2, ZNF536, GABBR1, EPB41L4A, TXNDC11, PARD3B, LAMA4, TIMELESS, DLGAP2, RGS12, MYH15, CYFIP1, DDI1, SON, ERBB4, PTPRT, ADAMTS2, RECK, AMZ1, TENM3, MTCL1, DNAH5, UBR1, VWF, NFASC, ZNF91, LAMA2, MDN1, PLEKHA4, HEATR5B, F10, TRPM4, FLNA, SPAG17, ADAMTSL1, TBC1D1, ZFHX3, EP400, MRC2, PLXNA4, ATP11A, LCT, PPRC1, NSD2, C8orf34, IGFN1, SULF2, POLA2, SYMPK, TNS3, ANK1, SDK1, FBN2, SZT2, WDR90, ZNF592, PREX1, TJP1, SIM1, BCAS3, COL6A2, APOB, PLXNA2, AP3D1, EEF2K, ZAN, CDC42BPB, KDR, TUBGCP6, CHD6, UNC13A, SVEP1, CAD, DISP3, COL4A4, ABCC6, PCDH7, RTEL1, UGGT1, SPTA1, SALL3, CACNA1D, USP21, MTOR, MYO9B, HERC2, DNAH10, ZFHX4, ENAM, FAT4, KIF16B, KDM3B, OBSCN, EIF3A, ATR, CLCN1, ASTN1, ADCY5, TG, PBRM1, DYSF, CDH8, FAM171B, KDM6A, CUL9, DOCK2, ESR1, ZFC3H1, BAZ1B, MAPKBP1, USH2A, KIFC3, ERICH3, AMOT, MAN2B1, ATP10A, GDF5, DIDO1, ARAP3, ITGAV, SNTG1, GLI3, ALMS1, QSER1, C3, ZNF318, TANC1, GLI2, TENM1, KMT2C, GFPT1, NOTCH1, RBM12, GPRASP1, GRM1, WNK2
Column: 41598_2025_24719_MOESM2_ESM.xlsx-Stage_I_vs_Stage_III-Stage_I_vs_Stage_III

Genes (529): MTM1, LRP1B, P2RX4, CASP8, PCDHA2, ADAMTSL4, PATJ, TTC21A, NAV2, SIGLEC1, ABCA12, FRAS1, MAP3K4, LOXL2, CMIP, KMT2B, KIT, MTCL3, MX2, LRRK2, SEMA5A, PDZD2, NRXN1, TMC8, USP34, JCAD, AR, KIF16B, ITPRIP, FNDC1, COL28A1, CLCN2, EPPK1, HERC2, FBN2, LRP1, QSOX2, LARP4B, FLRT1, GRIN2A, ZNF777, PTPN23, SI, RIMS2, SOBP, PCDHA3, CREBBP, DCAF12L2, SGSM3, PRTG, SNAPC4, NFATC1, MBD6, COL2A1, GLG1, FRMPD3, ADAM15, PHF19, AFF3, AGRN, NCOR2, RP1, SDK1, XPOT, GIGYF1, MYH9, SMG5, PLXNB1, QRICH2, HDAC4, TBC1D2, EYA1, MAP4, POLD1, EPHB6, PCNT, PKHD1, BLTP1, B2M, CNTN6, LARGE1, NPC1L1, BCL11B, DLEC1, ADGRL1, DNAH7, JMJD1C, VPS13D, GRIP1, TCF25, COL7A1, TLN2, SZT2, CC2D1A, PCNX1, CELSR3, ARHGEF1, MYO7A, POLR2A, OBSCN, NR1H2, NUP205, TNFAIP3, SARDH, SLC27A3, WNK4, TRPS1, LAMA5, RYR3, KCTD8, ARID1A, ZNF512B, APC, KRAS, MUSK, RGS9, ABLIM1, TCHH, VPS13B, BPTF, LRP4, IQGAP3, ARHGEF17, RGS3, IRX2, ABCA4, MAST2, PCNX3, DYNC1H1, DIDO1, DAGLA, CACNA1D, CUL9, IGSF3, MACF1, NBEAL2, FOXK2, AHNAK2, MDN1, FRY, CUBN, PHF2, CACNA1G, PCDHGA11, GLI3, TP53BP1, CR1, MUC5B, FLG, PLXNB2, EIF3A, CNOT12, TRIO, PCDH9, THSD7B, ASTN1, PIK3AP1, ITGB4, TP53, NEB, FLT4, HECW2, CPT1B, KIF21B, TCERG1, SRCAP, PLEC, DSP, TMCO4, RNF43, NAV1, EPG5, DLG5, FBXW7, AKAP6, PLCG2, GOLGA3, THRAP3, TMEM94, PDZRN4, WNT16, IQSEC2, NEK8, SPEM2, SETD5, FGD2, NIBAN2, CAMSAP2, UBR5, FLNC, FAT3, VPS33B, FASN, PNPLA6, NOL6, BRAF, MCM2, ZFYVE26, ANKRD11, KMT2A, CSMD2, HEATR5A, GPR179, ARHGAP6, VPS13A, INSRR, PKDREJ, CAD, SPTB, MTUS2, ZBED1, ZNF536, DNAH5, CSPP1, NALCN, ASXL3, PDE4DIP, CTC1, MEPCE, SLC4A11, XIRP2, ZNRF3, GRIN2B, PCDHGC3, ASH1L, ATXN1, CACNB2, PIK3CA, COL16A1, DOCK8, TCF12, ZNF687, ARID1B, HECTD4, DNAH17, NUMA1, PCDH17, TTN, IGF2R, TAF1L, TBXAS1, EZH2, DNAH1, THBS3, TEP1, ACVR2A, DMD, ZMYND8, CSRNP3, NIPBL, NOTCH1, KCNT1, WDR81, KSR2, MAST1, PLBD1, SCN10A, FHOD3, ZFHX3, SACS, BSN, RYR2, USH2A, TCF20, CIT, SLC39A5, RYR1, FBN3, PKD1L2, HIVEP3, TRIP12, PC, FRMD4A, PLXNB3, HECW1, KCNQ3, DISP3, DNAH3, RGL3, HNRNPUL1, ARID4B, PCDHGA5, PCNX2, NEDD4, SLC24A4, SLC4A1, ZNF609, POLRMT, FERMT3, GBF1, ABCC1, PKHD1L1, TIAM2, FCGBP, DNAH10, DNAH11, TNXB, NOTCH3, KANK2, SPTBN4, MUC16, CSPG4, SLC8A3, MYO5B, SYNE2, PCDHA11, POLE, MYH14, TENM1, ASCC3, GPR50, PTPRU, YTHDF2, SPEG, ADRA1D, RNF213, ZNF106, DENND2B, KALRN, CACNA1E, RASA3, ZNF804B, ALMS1, PCDHB11, ACACB, FOXRED2, PREPL, PDZRN3, MEGF8, ANK3, MYO18B, RPS6KA4, MUC17, DYSF, COL4A1, TRRAP, TRPM3, HKDC1, PXDN, KIAA1217, PML, SMG1, PGM5, BCORL1, SLC45A4, COQ5, ANKRD12, IQSEC1, LAMA1, MYH11, CELSR2, CSMD1, DDX54, FAT4, PKD1L1, CLCN6, HIVEP1, VWF, SYNPO, VWA8, EVPL, VIL1, HEATR5B, TRPM4, PREX2, AKAP9, PCDHGA7, ZNF318, HTT, UTRN, PRPF8, ARHGAP5, PCDH10, BCL6, COL5A1, PIGO, HMCN1, PKD1, BLTP2, PKN3, NACA, FMR1, CPLANE1, EPHA8, CLASP1, ITPR3, EPB41L1, NES, BMPR2, NEURL4, PLXNA2, NRG1, LRP10, APOB, DOCK3, SBF1, IGF1R, UBR4, ZNF598, ACIN1, NOS1, MKI67, LRPPRC, NLGN3, HDLBP, PPFIA1, PCLO, DNAH8, PEAK1, SMARCAL1, PEG3, ADGRB3, CACNA1H, SLC4A10, ZNF563, DMXL2, CDH4, MLH3, MAPK8IP3, DMXL1, GRM2, ALS2CL, TIAM1, PI4KB, KIAA1549, STAB1, KIF27, HPS6, PRR12, HCFC1, SLC38A10, ATP4A, FLNA, GNE, FAT2, NLRC5, F8, TBL1X, NCKAP5, ZC3H18, PTEN, CUX1, CELSR1, KMT2D, ATP10D, RBM47, TG, DEPDC5, PCDH19, SEMA3D, MANBA, RNF123, GCN1, GAS2L2, PCDHGA2, DNAH2, CHD3, GBP1, TLL1, PLCL2, THBS1, XDH, ESPL1, DCLK1, ADGRA2, FAT1, HEATR1, EP400, DST, MUC2, CHD4, RERE, ZNF462, TSHZ1, ATP2B2, SYNE1, IRX6, CCPG1, INSR, CARD11, PLEKHA7, SORCS1, CCDC40, TUBGCP6, CHST5, FN1, PFAS, CHD5, MTMR3, DNMT1, PTPRT, DVL2, NIN, ZNF7, PAPPA, HSPG2, DOP1B, VARS1, LMTK2, PIK3CG, LIG3, ZNF219, SRRM2, PCDHB12, ACAN, BEND3, MCM3AP, PRAG1, SYTL2, ZNFX1, MYO15A, LAMA2, ATG2A, PLXNA1, A2ML1, ABCA3, FLG2, BCL9L, MYH3, NYAP2, PCDHA13, ASPM, LLGL1, ATP10A, CLSTN3, ARHGAP33, CROCC, SPTBN2, CSMD3
Column: 41598_2025_24719_MOESM2_ESM.xlsx-Stage_I_vs_Stage_III-Unnamed_9

Genes (615): ERBB2, FRY, TRPS1, NAV2, UBR4, CDH12, PPP1R10, SYNE1, ADCY9, PCDHA2, CIT, FAM110B, MAGEC3, DCAF12L2, PCDH9, PLXNB1, KMT2D, RBFOX1, PLCB3, APC, RYR1, BAZ1B, OBSCN, MYH3, COL1A1, DOCK2, ADGRD1, SOS1, SF1, ZNF91, KCNH5, FLNC, DOCK8, WNK2, ITGB4, FANCA, PRDM10, EP400, ABCA8, EDARADD, DDX42, KIF26B, RNF213, DNAH3, JCAD, JHY, TRPM6, BIRC6, LRRC4B, CUL9, SPEN, FMN2, AFF2, RELN, INO80, ATM, SLC6A2, ZNF341, DSCAM, MC5R, LYST, CNOT1, DNAH11, BBS9, RBM12B, ASPM, TASOR2, ATP1A3, DNAH17, FAM171B, WDFY3, CACNA1G, DNAH5, CHD1, COL5A1, EIF3A, BRAF, AJAP1, AKAP9, SYTL2, SLC26A9, PTPRT, ANK3, HSPG2, FLG2, ZNF335, SON, PTPRU, ZNF462, LRG1, PITPNM2, MYO15A, KDR, PCBP1, IGSF8, WEE1, PKHD1, FRYL, CTNND2, P3H1, ATP8B2, ZNF616, KIF17, PBRM1, APOB, SCN1A, ACACA, PTPRK, CPNE4, FRAS1, ADAMTS1, PDE4DIP, NRXN1, IRS1, ABCC2, NSD3, ZNF513, PPL, PACS1, CPAMD8, ZNF721, CFAP65, ZNF208, PSD, AMOT, ABCA12, KMT2C, GRIK1, ANK2, C3, GCN1, LIMK1, GNAS, CGN, MMP16, ZC3H13, ITPR1, MYO18A, DICER1, ING1, PCLO, TRPC5, ZFHX4, MAGEC2, PCDHA4, ZNF107, DMBT1, TTI1, SRRM2, RYR2, USH2A, EGR2, COL4A2, NBAS, VPS13A, HDLBP, RASSF9, KIF1A, PKD1, ABCA4, ITIH5, CLCN1, PARD3B, PCDHB5, PCDH19, MYH7B, ZNF318, ZDHHC5, CD163, CSMD3, NUDCD1, XPO4, INTS5, LRP2, SLIT1, UNC13C, AKAP17A, EPHB4, COL12A1, ACSM2A, CHD4, GPRASP1, ZNF714, ARID2, KCNQ2, ATRN, PCDH15, EPB41L4A, HERC1, CRB1, PCDHA5, SETD1A, ZFHX3, SPTAN1, SEC16A, NUMA1, MYO16, SEC24C, DNM2, KDM2A, MYO9B, NSD2, CTNND1, PARD3, CBFA2T2, ITGAV, TENM1, FAT1, NIBAN1, SPEG, BSN, CDH11, ASTN2, URB2, UTRN, MAPKBP1, AHNAK, GUCY2F, COL27A1, IMPG2, KDM3B, WWP2, FAT4, UBR5, ANKRD11, PCDHA7, CUBN, RABEP1, MYH11, MED1, PCDH17, CARS2, PTPRN, MDN1, TXNDC11, CDH18, HIVEP2, RASA3, MACF1, GBF1, NBEA, ADARB1, CARD11, THEMIS, DSP, ZMYM6, LAMA5, TTBK1, ZFC3H1, TNS1, CADPS, SLC4A3, DPP10, SPAG17, NLRP7, RNF17, POLA2, PLEC, RIMBP2, CLTC, RHOT1, PRKD2, FBXW7, DMXL2, HECW1, PCDH20, ATP11A, VWA8, TLL1, TAF4, SYNM, ZNF835, PLXNA4, SHANK1, DOCK3, MKI67, ADAMTS18, ZNF217, CCDC13, PDZD2, VWF, QSER1, ALPK3, BCAS3, FZD7, XIRP2, CHD6, ZNF493, PCNT, ARFGEF2, ZBTB45, GFPT1, AMER1, TENM2, FAM47B, GLI3, TEX15, ITSN2, CDKL5, PCDHA1, SNX21, PCDHGB7, KIF16B, CSMD1, IGSF10, NNT, PKD1L1, NUP210L, SCN2A, ATR, MUC5B, PDHA2, TEP1, LATS1, SNRNP200, SNED1, DEPDC5, ROBO1, TENM4, ATP2B2, GALNT17, KALRN, HRNR, SMG1, ZNF804A, COL4A6, GTF3C1, PCDHA8, MTOR, RBM6, KIFC3, SYMPK, ZNF800, CAD, SORL1, HPS3, TRPA1, CDH10, ABCA13, IREB2, ZNF536, LRP1, LCT, ADAMTS3, GABBR1, ZFPM2, ADAMTS16, EPPK1, TIAM1, PCDHA12, SSTR2, TTN, ACTN1, GRM3, MUC16, ITSN1, VCAN, CUX1, AHDC1, MUC17, PTPRS, PTEN, ABCA3, SMAD4, KRAS, NRAS, MXRA5, ATP2B4, SIPA1L3, SYCP2, LPA, SLITRK1, ATP10A, PCDHA3, TULP4, FAT2, MYH15, MAPK8IP3, OR5P2, HNRNPM, ELMO1, UPF3B, PKDREJ, ADCY8, STAB2, GPR149, LRRC7, UGGT1, SOX9, RIPK2, RASGRF2, DYNC2H1, SCN11A, GABRA5, GRM5, PCDHA9, DNAH7, CILP2, ZAP70, LAMB2, ADAMTS12, DLC1, DENND2B, NFASC, PLXNA1, BRWD1, ARHGAP45, INSR, LRP1B, IGFN1, DNAH2, ZNFX1, VPS13B, JARID2, EVC2, LAMB3, DLGAP1, CHL1, UNC13A, SHC1, UNC5D, NEB, SORCS1, LTBP2, LRRN1, SNTG1, KCNQ5, ADAMTS20, ALK, GLI2, MYH7, HECW2, KRIT1, PREX1, CLEC16A, MYBL2, FLG, CREBBP, FCHO1, DHX34, DNAH1, DISP3, UTP20, ABCC8, UBAP2, DDX50, TAF1L, ADGRL2, EVPL, RIPOR1, DST, COL6A2, SRMS, TRPM1, SVEP1, CTNNA2, MYO18B, AHRR, CACNA1D, PLXNA3, GRIK2, CAVIN1, SPTBN5, ACACB, ERICH3, PIK3CG, ZFP36L2, DIDO1, HEATR5B, MUSK, PREX2, ARHGEF18, FREM2, PCDHA11, PCDHB6, OTOF, MTCL3, AOC2, CELSR1, SYNE2, MYH14, EPHB1, ZMYND8, THSD7A, ABCC6, USP34, DDX47, NALCN, SMG6, TRPC7, PEG3, HYDIN, LAMA4, ANKRD17, MAN2B1, PIK3R1, CELSR3, PIK3CA, TNRC6C, ZGPAT, MT-ND5, CYFIP1, TNFRSF19, PCDHGB4, CSPP1, AMPD3, CDH4, AHNAK2, DNAH9, TP53, FCGBP, ASH1L, DLGAP2, HMCN1, ADAMTS2, THRAP3, SLC39A10, GRIN2B, DCHS1, GGNBP2, ZNF429, PTPN13, TRPM3, PRDM15, FAT3, TAOK2, EGFR, DIP2C, SLITRK5, ZNF845, MLLT6, ZIC1, FLNA, DUOX1, FBN3, ZMIZ1, COL6A3, KDM2B, FAM47C, TMEM132E, CSMD2, ASTN1, TUBB1, MEGF8, KIAA1549L, TOGARAM1, HIVEP3, HERC2, PCDH10, SYNPO2, USP21, CSF2RA, PCDHGB3, SPTA1, TRIP12, NAA25, GRM1, RANBP2, CCDC40, SALL3, LAMA3, KIAA0753, VPS18, USP2, PRKAA2, MYO9A, ZNF117, TNR, SHPRH, RESF1, COL4A4, NRP2, NBPF10, ADAMTSL3, GLB1L2, TRPM8, XAB2, ATG2A, ZNF831, ERBB4, TENM3, PLCG2, ANKRD27, CDH8, TBC1D1, SCN10A, STAG3, SACS, PCDHB8, C8orf34, COL4A1, ATRX, DNAH8, WDR72, PER1, LTBP1, BRSK1, RBM12, TPX2, FBN2, KATNIP, FLNB, SDK1, ABCC10, DNAH10, SPTBN1, TRRAP, ITPR3, FHOD1, ZFP64, ESR1, KRT83, BOC, NOD2, MAGI2
Column: 41598_2025_24719_MOESM2_ESM.xlsx-Stage_I_vs_Stage_IV-Stage_I_vs_Stage_IV

Genes (509): APOB, CR1, SGSM3, FLRT1, SEMA3D, TRRAP, PLCG2, CSPP1, PEG3, MUC2, HPS6, IRX2, NOL6, PCDHGA2, POLD1, SYNE2, HIVEP3, SYNPO, DISP3, RNF43, FHOD3, PLEKHA7, PKDREJ, ZNF7, POLRMT, SMG1, EP400, ACAN, ZC3H18, PTEN, RNF213, TEP1, RERE, FOXK2, SBF1, CLCN2, COL2A1, SMG5, TMEM94, CACNA1H, DLG5, CNOT12, LMTK2, GLG1, KALRN, PNPLA6, EYA1, GRIN2B, HECW2, A2ML1, WNK4, CAMSAP2, ALS2CL, BSN, PRPF8, POLE, DNAH2, ZNF106, MEPCE, PXDN, VWA8, ARHGAP33, KIT, MAST1, IQSEC2, FAT3, ARHGEF17, UTRN, JCAD, LAMA2, FBN3, ADRA1D, MTMR3, IQSEC1, ZNF687, ADAM15, THSD7B, PTPN23, ASTN1, INSR, ZNF318, SCN10A, PCNX3, SI, IGF1R, GPR179, NBEAL2, ACVR2A, LRP1B, IGSF3, HCFC1, PCDHA11, DNAH10, RGL3, NACA, LOXL2, CACNB2, SDK1, CHST5, OBSCN, MAP4, SOBP, PCDHA13, PC, DYNC1H1, CSRNP3, KIF27, CUBN, FAT1, MAPK8IP3, PCDHB12, COL7A1, SMARCAL1, PCDH17, NAV1, HIVEP1, SLC8A3, P2RX4, CSMD2, MAP3K4, PRAG1, TLL1, AFF3, MLH3, PLEC, DNAH8, ALMS1, PCLO, AGRN, PKD1, RASA3, ARHGEF1, TBL1X, TUBGCP6, TENM1, SLC4A11, CASP8, LRRK2, BLTP1, LLGL1, COL5A1, MYH3, DOCK3, PIK3AP1, CSPG4, PHF19, RNF123, KCNT1, NR1H2, MEGF8, LARP4B, MYO7A, WNT16, NFATC1, ATG2A, UBR5, CCPG1, TBXAS1, BMPR2, DNAH5, MYO15A, FLT4, ABCC1, PLXNB1, PCDHGA7, KANK2, SRCAP, DNAH3, ZNF462, NCKAP5, VPS13D, DMXL2, GRIP1, ATP4A, DNAH11, MDN1, GNE, DOCK8, TRPS1, SARDH, CACNA1E, PRR12, CUX1, MYO5B, FLG2, PCNT, APC, KIAA1217, SACS, RIMS2, SNAPC4, KRAS, TNFAIP3, TLN2, CSMD3, XPOT, PCNX1, CMIP, IGF2R, PML, PCDHGA5, BRAF, BEND3, DAGLA, VIL1, KMT2A, PDE4DIP, SPEM2, NUP205, DMXL1, SEMA5A, PLCL2, KSR2, BCL11B, SLC38A10, HDAC4, JMJD1C, LAMA1, CLASP1, ANKRD11, HECTD4, COL16A1, NLRC5, ATP10A, TCF20, MKI67, LRP1, B2M, LARGE1, PCDH9, KMT2B, FCGBP, CIT, PDZRN4, ZNF804B, DNAH17, PLBD1, PAPPA, PIK3CG, ADAMTSL4, GAS2L2, TAF1L, ABCA4, GPR50, CLSTN3, MCM2, FNDC1, CARD11, CREBBP, SPTB, ASXL3, ITPR3, GCN1, HEATR1, EIF3A, NES, KMT2D, COL28A1, PDZD2, VPS13A, SLC24A4, KIF16B, CELSR2, LIG3, DLEC1, ASCC3, HEATR5A, PKHD1L1, MTM1, NOTCH3, VPS33B, MYH11, GRIN2A, TNXB, FRMPD3, ZFYVE26, LRP10, CPLANE1, DCAF12L2, PCNX2, SYTL2, VPS13B, TG, DNAH1, ZNF219, ADGRL1, HKDC1, TIAM1, ARID1B, EPHA8, CHD3, XIRP2, ZNF777, PKD1L1, CELSR1, MTUS2, TSHZ1, FRY, PKD1L2, MCM3AP, ANKRD12, RYR1, TIAM2, CTC1, DSP, CAD, PTPRT, PFAS, F8, FGD2, BCL6, MYO18B, ATP10D, CDH4, NAV2, CC2D1A, PLXNB2, ASPM, PCDHGC3, IRX6, CHD4, DEPDC5, CUL9, NIN, ZNF512B, WDR81, NEDD4, TMCO4, TCHH, DOP1B, DMD, ADGRB3, NPC1L1, ATP2B2, DCLK1, KIAA1549, PKHD1, SLC4A1, HERC2, EZH2, NIPBL, XDH, KIF21B, PREPL, NRG1, ZNF536, THBS3, MUC17, MAST2, HDLBP, PPFIA1, MUC5B, CROCC, CACNA1G, ZBED1, MBD6, CPT1B, PCDHA2, ATXN1, AHNAK2, UBR4, FLNA, EPB41L1, MUC16, TRPM4, CELSR3, TTN, ZNF563, DENND2B, PCDH19, FN1, FAT4, EVPL, PIK3CA, MYH14, DIDO1, FAT2, TCERG1, TCF25, RYR3, PCDHA3, TP53BP1, KCNQ3, ARID1A, FRMD4A, HTT, ADGRA2, TRIP12, AR, MANBA, CLCN6, HEATR5B, CCDC40, GIGYF1, PLXNA2, PGM5, HSPG2, MACF1, GOLGA3, ZNF609, FERMT3, SETD5, DST, PATJ, TMC8, PCDHB11, TP53, NIBAN2, CHD5, MX2, ASH1L, FLG, QRICH2, EPG5, PKN3, QSOX2, USP34, FLNC, HECW1, FMR1, CACNA1D, YTHDF2, PI4KB, RYR2, ZMYND8, FBXW7, NOTCH1, COL4A1, POLR2A, VWF, DYSF, FRAS1, RGS3, TRIO, SLC45A4, FASN, NRXN1, SPEG, ESPL1, NCOR2, BCL9L, NEB, SPTBN2, SLC4A10, PCDHGA11, SYNE1, RBM47, ARID4B, BPTF, RP1, DNAH7, PLXNB3, STAB1, MYH9, ACACB, NEURL4, TBC1D2, ITPRIP, THBS1, PTPRU, LAMA5, GBF1, ARHGAP6, ZFHX3, ZNRF3, ARHGAP5, ANK3, ABCA3, SLC39A5, NALCN, NEK8, BLTP2, NLGN3, PRTG, LRP4, MUSK, ABLIM1, DNMT1, AKAP6, CNTN6, DDX54, TCF12, NYAP2, HNRNPUL1, FBN2, FOXRED2, GRM2, PCDH10, SZT2, NOS1, SIGLEC1, RPS6KA4, PHF2, NUMA1, ITGB4, GBP1, AKAP9, IQGAP3, USH2A, SRRM2, SLC27A3, INSRR, LRPPRC, EPPK1, ZNFX1, THRAP3, RGS9, COQ5, VARS1
Column: 41598_2025_24719_MOESM2_ESM.xlsx-Stage_I_vs_Stage_IV-Unnamed_9

Paper: PMC12635070 (part 1 of 2)
